Paper: PMC3398737
Source: Rummagene, which extracts columns of genes from supplementary tables. Genes are given as human symbols even where the study used another organism, and not in the table's order.

Column: v1.xml-Table_1-Gene
Genes (23): ALG12 COG7 B4GALT1 MOGS ATP6V0A2 DPM1 MPI RFT1 ALG6 ALG9 SLC35C1 DPAGT1 DOLK ALG2 COG8 MGAT2 SLC35A1 COG1 TUSC3 PMM2 ALG8 GNE ALG3

Column: v1.xml-Table_2-Gene
Genes (8): PMM2 ALG8 RFT1 MPI ALG12 COG7 COG8 ALG6

Column: v1.xml-Table_3-Gene
Genes (14): ALG2 ATP6V0A2 TUSC3 MOGS COG7 DPAGT1 COG1 RFT1 GNE B4GALT1 ALG3 PMM2 COG8 ALG9
